Gene lists read by software from the paper's tables and supplementary files (Rummagene). Names were converted to human gene symbols, whatever the organism studied; row order is not kept.

Genes (11): CCL2, CCL3, CCL4, CCL7, CXCL1, CXCL10, CXCL11, CXCL12, CXCL13, CXCL2, IL6
Column: 12979_2023_338_MOESM1_ESM.docx-1-Gene
Caption: According to the marker genes for the predominant AMs in State17 (supplementary Table **4**)  Additional file 1: Table 1. The monoclonal antibodies for FACS. Table 2. The primers for each gene detected by real-time PCR. Table 3. Clinical characteristics of patients with bullous lung disease in this study. Table 4. The marker genes for the predominant AMs in State17

Paper: PMC10024420
